Paper: PMC6045846
Source: Rummagene, which extracts columns of genes from supplementary tables. Genes are given as human symbols even where the study used another organism, and not in the table's order.

Column: 40781_2018_177_MOESM1_ESM.docx-0-Genes
Caption: Each **1**  Table S1. List of RT-qPCR primers sequences, product length and their annealing temperatures. Table S2. GO terms (Biological Process, Cellular Components and Molecular Functions) of all expressed genes of goat mammary epithelial cells during early lactation. Table S3. Top 20 transcripts identified by RNA-seq in goat mammary epithelial cells harvested from milk fat layers during early lactation in goat. (DOCX 29 kb)
Genes (23): ALDH1A1, CSN2, CXCL14, CXCR1, ESR1, FNDC3B, FOS, HNF4A, JUNB, LALBA, LTF, MSI1, MUC1, NR5A2, PCNA, PECAM1, RPL4, RPS23, SELL, THBS1, TLR4, TP53, VIM

Column: 40781_2018_177_MOESM1_ESM.docx-2-CON_741R
Genes (18): CSN3, FABP3, LALBA, PAEP, PLIN2, RPL13A, RPL21, RPL23, RPL27A, RPL31, RPLP1, RPS12, RPS17, RPS2, RPS24, RPS29, RPS8, TPT1

Column: 40781_2018_177_MOESM1_ESM.docx-2-TRT_741L
Genes (19): CSN3, FABP3, LALBA, PAEP, PLIN2, RPL13A, RPL21, RPL23, RPL27A, RPL31, RPLP1, RPS12, RPS17, RPS18, RPS2, RPS24, RPS29, RPS8, TPT1

Column: 40781_2018_177_MOESM1_ESM.docx-2-CON_647R
Genes (18): CSN3, FABP3, LALBA, PAEP, PLIN2, RPL13A, RPL21, RPL23, RPL27A, RPL31, RPLP1, RPS17, RPS18, RPS2, RPS24, RPS29, RPS8, TPT1

Column: 40781_2018_177_MOESM1_ESM.docx-2-TRT_647L
Genes (17): CSN1S1, CSN2, CSN3, FABP3, LALBA, PAEP, PLIN2, RPL19, RPL8, RPLP1, RPS10, RPS17, RPS2, RPS29, RPS8, RPS9, TPT1
